Source: Rummagene, which extracts columns of genes from supplementary tables. Genes are given as human symbols even where the study used another organism, and not in the table's order.

Genes (5): B4GALT3, FGF5, HOXB8, PBX3, PTEN
Column: jcav09p3557.nxml--Targets
Caption: (MVBs) 172. Exosomes exist in all body fluids, such as serum, urine, and saliva 17**3**  Exosomal miRNAs in HCCHBGF-5No mentionedPTENVE-Cad, p120 ZO-1ADAM10, IGF1R, CCNG1PBX3HOXB8B4GALT3

Paper: PMC6171016
